Paper: PMC10802281
Source: Rummagene, which extracts columns of genes from supplementary tables. Genes are given as human symbols even where the study used another organism, and not in the table's order.

Column: media-3.xlsx-Sheet1-Table_S3_-_List_of_publicly_available_ChIP-Seq_datasets_used
Genes (10): ATF3 SPI1 JUNB FOS MAFB RELA RELB IRF8 IRF4 GATA2
